Paper: PMC3771072
Source: Rummagene, which extracts columns of genes from supplementary tables. Genes are given as human symbols even where the study used another organism, and not in the table's order.

Column: fphys-04-00199.nxml--Gene
Caption: an increased risk of syncope, seizures, and sudden death. Its incidence is thought be 1/**2**  Outline of the current genetic testing recommendations for the principal ion channelopathiesLQT1LQT2LQT3BrSCPVT
Genes (22): AKAP9, CACNA1C, CACNA2D1, CACNB2, CASQ2, GPD1L, KCND3, KCNE1, KCNE2, KCNE3, KCNH2, KCNJ2, KCNJ5, KCNJ8, KCNQ1, RANGRF, RYR2, SCN1B, SCN3B, SCN4B, SCN5A, SNTA1
